Paper: PMC6778157 (part 1 of 3)
Gene lists read by software from the paper's tables and supplementary files (Rummagene). Names were converted to human gene symbols, whatever the organism studied; row order is not kept.

Column: 40169_2019_243_MOESM1_ESM.xlsx-Diabetes-Gene
Caption: Reset Password, Main, Menu, Genomics, Clinical Genomics, Genes, and Genes and Disease interfaces. Example **1**  Additional file 1. Additional data reported in Figs. 3, 4, 5, 6
Genes (418): ABCA1, ABCA12, ABCA4, ABCC8, ACACA, ACACB, ACE, ACP1, ADA, ADIPOQ, ADIPOR1, ADIPOR2, ADRB3, AGER, AGT, AGTR1, AHSG, AIRE, AKR1B1, AKT1, AKT2, ALB, ALMS1, ALPK3, AMBP, ANGPT2, ANGPTL8, AOC3, APLN, APOA1, APOA2, APOA5, APOB, APOC2, APOC3, APOE, APPL1, AQP1, AQP2, AQP3, AQP4, ARHGAP4, ATP6V0A4, AVP, AVPR2, B2M, BAIAP2L1, BBX, BGLAP, BLK, BMP3, BMP6, BRD4, C4A, CACNA1D, CAPN10, CAPN5, CASP14, CASP7, CASR, CAT, CCL2, CCR5, CD79A, CD80, CD86, CDKAL1, CDKN1C, CEL, CELA3B, CETP, CFB, CISD2, CLCNKA, CLEC16A, CNDP1, CNR1, COG2, CP, CPE, CREM, CRH, CRP, CS, CSN2, CTLA4, CUTA, CXCL12, CXCL8, CYB5R4, DCAF17, DCC, DGAT1, DNAJC3, DNMT3L, DPP4, EDN1, EIF2AK3, ENPP1, ENSA, EPO, F7, FABP2, FABP4, FADS1, FAM120B, FAM167A, FAS, FASLG, FASN, FGF2, FGF21, FGF3, FKBP6, FLT1, FOXA2, FOXM1, FOXO1, FOXP3, FUT2, G6PC1, G6PC2, GAD1, GAD2, GALNT3, GATA6, GCG, GCGR, GCK, GCKR, GFPT1, GGT1, GH1, GHR, GHRL, GIMAP5, GIP, GK, GLIS3, GLP1R, GNB3, GNRH1, GPD2, GPT, GRB10, GYS1, GZMB, HBA1, HBA2, HBB, HCCS, HFE, HGF, HK1, HK2, HKDC1, HLA-A, HLA-B, HLA-DMA, HLA-DMB, HLA-DPB1, HLA-DQA1, HLA-DQB1, HLA-DQB2, HLA-DRB1, HLA-DRB5, HMGA1, HMGCR, HMOX2, HNF1A, HNF1B, HNF4A, HNF4G, HRAS, HSD11B1, HSF5, HSPD1, HSPE1, IAPP, ICA1, ICAM1, IDE, IER3IP1, IFIH1, IFNG, IGF1, IGF1R, IGF2, IGF2BP2, IGFBP1, IGFBP2, IGFBP3, IGFBP5, IKBKB, IL10, IL16, IL17A, IL18, IL1A, IL1B, IL1RN, IL2, IL2RA, IL4, IL6, INPPL1, INS, INS-IGF2, INSR, IRS1, IRS2, IRS4, ISL1, ITLN1, ITPR3, KCNA2, KCNJ11, KCNJ5, KCNQ1, KDR, KHDC3L, KLF11, KMT5B, L1CAM, LAD1, LCAT, LEP, LEPR, LIPC, LIPE, LMNA, LNPEP, LPA, LPIN1, LPL, LPXN, LRP5, LTA, MAFA, MAPK1, MAPK8, MAPK8IP1, MC4R, MEN1, MEST, MIP, MMP9, MT-ND1, MT-ND2, MTNR1B, MTOR, MTPAP, MTTP, NAGLU, NAMPT, NEUROD1, NEUROG3, NFKBIA, NKX2-2, NKX6-1, NLRP12, NLRP2, NLRP7, NOS2, NOS3, NOTCH1, NOTUM, NPHS1, NPL, NR1H2, NR2F2, NR3C1, NUDT9, OAS1, OGA, OLR1, ONECUT1, PAPPA, PAX4, PAX6, PCBD1, PCK1, PCK2, PCMT1, PDCD2, PDK4, PDP1, PDX1, PEA15, PEG3, PGF, PIK3C2A, PIK3CD, PIK3CG, PIK3R1, PKLR, PLAGL1, PLAT, PLIN1, PLTP, PNPLA2, POMC, PON1, PPARA, PPARD, PPARG, PPARGC1A, PPARGC1B, PPP1R15B, PPP1R3A, PPP6R3, PPT1, PRKAA2, PRKCB, PRKCD, PRL, PRMT7, PRPS1, PRRC2A, PRSS16, PSMB1, PSMB9, PSMD9, PTF1A, PTGDS, PTPN1, PTPN22, PTPN3, PTPRN, PTPRN2, PYY, RARRES2, RBP4, RBPJL, REG1A, REN, RETN, RFX6, RHNO1, RPH3A, RPSA, SCD, SEL1L, SELE, SERPINA12, SERPINE1, SERPINF1, SH2B3, SHBG, SIRT1, SLC11A1, SLC12A1, SLC15A3, SLC17A5, SLC19A2, SLC22A3, SLC27A1, SLC29A1, SLC29A3, SLC2A1, SLC2A2, SLC2A3, SLC2A4, SLC30A10, SLC30A8, SLC5A2, SMOC2, SNCA, SOCS1, SOCS3, SOD2, SORD, SPINK1, SPTBN2, SREBF1, SST, ST3GAL4, STAT3, STYX, SUMO1, SUMO4, SYT9, TAB2, TAGAP, TBC1D4, TCF4, TCF7L2, TEK, TG, TGFB1, TGFB2, TLR3, TNF, TNFRSF10A, TNFRSF25, TNNT1, TPO, TRIB3, TRMT10A, TUG1, TULP4, UBAC1, UCP1, UCP2, UCP3, UROD, UTS2, VCAM1, VDR, VEGFA, VIL1, VPREB1, VWA2, VWF, WFS1, WRN, ZFP57, ZNF236

Column: 40169_2019_243_MOESM1_ESM.xlsx-Diabetes-Ensembl_Id
Caption: Reset Password, Main, Menu, Genomics, Clinical Genomics, Genes, and Genes and Disease interfaces. Example **1**  Additional file 1. Additional data reported in Figs. 3, 4, 5, 6
Genes (415): ABCA1, ABCA12, ABCA4, ABCC8, ACACA, ACACB, ACE, ACP1, ADA, ADIPOQ, ADIPOR1, ADIPOR2, ADRB3, AGER, AGT, AGTR1, AHSG, AIRE, AKR1B1, AKT1, AKT2, ALB, ALMS1, ALPK3, AMBP, ANGPT2, ANGPTL8, AOC3, APLN, APOA1, APOA2, APOA5, APOB, APOC2, APOC3, APOE, APPL1, AQP1, AQP2, AQP3, AQP4, ARHGAP4, ATP6V0A4, AVP, AVPR2, B2M, BAIAP2L1, BBX, BGLAP, BLK, BMP3, BMP6, BRD4, C12orf43, C4A, CACNA1D, CAPN10, CAPN5, CASP14, CASP7, CASR, CAT, CCL2, CCR5, CD79A, CD80, CD86, CDKAL1, CDKN1C, CEL, CELA3B, CETP, CFB, CISD2, CLCNKA, CLEC16A, CNDP1, CNR1, COG2, CP, CPE, CREM, CRH, CRP, CS, CSN2, CTLA4, CUTA, CXCL12, CXCL8, CYB5R4, DCAF17, DCC, DGAT1, DNAJC3, DNMT3L, DPP4, EDN1, EIF2AK3, ENPP1, ENSA, EPO, F7, FABP2, FABP4, FADS1, FAM120B, FAM167A, FAS, FASLG, FASN, FGF2, FGF21, FGF3, FKBP6, FLT1, FOXA2, FOXM1, FOXO1, FOXP3, FUT2, G6PC1, G6PC2, GAD1, GAD2, GALNT3, GATA6, GCG, GCGR, GCK, GCKR, GFPT1, GGT1, GH1, GHR, GHRL, GIMAP5, GIP, GK, GLIS3, GLP1R, GNB3, GNRH1, GPD2, GPT, GRB10, GYS1, GZMB, HBA1, HBA2, HBB, HCCS, HFE, HGF, HK1, HK2, HKDC1, HLA-A, HLA-B, HLA-DMA, HLA-DMB, HLA-DPB1, HLA-DQA1, HLA-DQB1, HLA-DQB2, HLA-DRB1, HLA-DRB5, HMGA1, HMGCR, HMOX2, HNF1A, HNF1B, HNF4A, HNF4G, HRAS, HSD11B1, HSF5, HSPD1, HSPE1, IAPP, ICA1, ICAM1, IDE, IER3IP1, IFIH1, IFNG, IGF1, IGF1R, IGF2, IGF2BP2, IGFBP1, IGFBP2, IGFBP3, IGFBP5, IKBKB, IL10, IL16, IL17A, IL18, IL1A, IL1B, IL1RN, IL2, IL2RA, IL4, IL6, INPPL1, INS, INS-IGF2, INSR, IRS1, IRS2, IRS4, ISL1, ITLN1, ITPR3, KCNA2, KCNJ11, KCNJ5, KCNQ1, KDR, KHDC3L, KLF11, KMT5B, L1CAM, LAD1, LCAT, LEP, LEPR, LIPC, LIPE, LMNA, LNPEP, LPA, LPIN1, LPL, LPXN, LRP5, LTA, MAFA, MAPK1, MAPK8, MAPK8IP1, MC4R, MEN1, MEST, MIP, MMP9, MTNR1B, MTOR, MTPAP, MTTP, NAGLU, NAMPT, NEUROD1, NEUROG3, NFKBIA, NKX2-2, NKX6-1, NLRP12, NLRP2, NLRP7, NOS2, NOS3, NOTCH1, NOTUM, NPHS1, NPL, NR1H2, NR2F2, NR3C1, NUDT9, OAS1, OLR1, ONECUT1, PAPPA, PAX4, PAX6, PCBD1, PCK1, PCK2, PCMT1, PDCD2, PDK4, PDP1, PDX1, PEA15, PEG3, PGF, PIK3C2A, PIK3CD, PIK3CG, PIK3R1, PKLR, PLAGL1, PLAT, PLIN1, PLTP, PNPLA2, POMC, PON1, PPARA, PPARD, PPARG, PPARGC1A, PPARGC1B, PPP1R15B, PPP1R3A, PPP6R3, PPT1, PRKAA2, PRKCB, PRKCD, PRL, PRMT7, PRPS1, PRRC2A, PRSS16, PSMB1, PSMB9, PSMD9, PTF1A, PTGDS, PTPN1, PTPN22, PTPN3, PTPRN, PTPRN2, PYY, RARRES2, RBP4, RBPJL, REG1A, REN, RETN, RFX6, RHNO1, RPH3A, RPSA, SCD, SEL1L, SELE, SERPINA12, SERPINE1, SERPINF1, SH2B3, SHBG, SIRT1, SLC11A1, SLC12A1, SLC15A3, SLC17A5, SLC19A2, SLC22A3, SLC27A1, SLC29A1, SLC29A3, SLC2A1, SLC2A2, SLC2A3, SLC2A4, SLC30A10, SLC30A8, SLC5A2, SMOC2, SNCA, SOCS1, SOCS3, SORD, SPINK1, SPTBN2, SREBF1, SST, ST3GAL4, STAT3, STYX, SUMO1, SUMO4, SYT9, TAB2, TAGAP, TBC1D4, TCF4, TCF7L2, TEK, TG, TGFB1, TGFB2, TLR3, TNF, TNFRSF10A, TNFRSF25, TNNT1, TPO, TRIB3, TRMT10A, TUG1, TULP4, UBAC1, UCP1, UCP2, UCP3, UROD, UTS2, VCAM1, VDR, VEGFA, VIL1, VPREB1, VWA2, VWF, WFS1, WRN, ZFP57, ZNF236

Column: 40169_2019_243_MOESM1_ESM.xlsx-Obesity-Gene; 40169_2019_243_MOESM1_ESM.xlsx-Obesity-Ensembl_Id
Caption: Reset Password, Main, Menu, Genomics, Clinical Genomics, Genes, and Genes and Disease interfaces. Example **1**  Additional file 1. Additional data reported in Figs. 3, 4, 5, 6
Genes (41): ADIPOQ, ADRB3, CCK, CCL5, CEP19, CRP, DBI, DYRK1B, EIF2S3, FABP2, FTO, GCG, GHRL, HCRT, HSD11B1, IL6, INPP5E, INS, KIDINS220, LEP, LEPR, LPL, MARF1, MC3R, MC4R, MTTP, NTRK2, PHIP, POMC, PPARD, PPARG, PYY, RETN, RIC3, SERPINE1, SH2B1, SIM1, SLC27A4, SLC2A4, TRAPPC9, TUB

Column: 40169_2019_243_MOESM1_ESM.xlsx-Schizophrenia-Gene
Caption: Reset Password, Main, Menu, Genomics, Clinical Genomics, Genes, and Genes and Disease interfaces. Example **1**  Additional file 1. Additional data reported in Figs. 3, 4, 5, 6
Genes (256): ABCA13, ADGRA3, ADORA2A, AFDN, AKT1, ALKAL2, AMACR, APOD, APOL1, APOL2, APOL4, ARHGAP45, ARVCF, ASTN2, ATP2A2, ATP5F1A, ATP5F1D, BACE1, BDNF, BRD1, C4A, C4B, C4B_2, CACNA1C, CACNG2, CACNG5, CALB1, CALB2, CALY, CCDC141, CCK, CCKAR, CDC42SE2, CFAP299, CHI3L1, CHL1, CHN2, CHRM1, CHRNA4, CHRNA7, CHRNB2, CIAO3, CIT, CLINT1, CNIH1, CNIH2, CNP, CNR1, CNTNAP2, COMT, COP1, COPS9, CPLX2, CPNE1, CSMD1, CSMD2, CYFIP1, CYP1A2, CYP2D6, DAO, DAOA, DBH, DGCR6, DISC1, DLG1, DLG3, DLG4, DNMT1, DNMT3B, DPYSL2, DRD1, DRD2, DRD3, DRD4, DRD5, DTNBP1, EHMT1, EIF3H, ERBB4, ERVW-1, ESS2, FAN1, FEZ1, FOLH1, FSTL1, FZD3, GABBR1, GABRB1, GAD1, GAD2, GAP43, GNAL, GNB3, GPR153, GPR78, GRIA1, GRIA2, GRIA3, GRIA4, GRIK1, GRIK2, GRIK3, GRIK4, GRIK5, GRIN1, GRIN2A, GRIN2B, GRIN2C, GRIN3B, GRM1, GRM2, GRM3, GRM4, GRM5, GRM8, GSK3B, GUCY1B1, HINT1, HRH2, HRH3, HTR1A, HTR1B, HTR1D, HTR2A, HTR2C, HTR3A, HTR6, HTR7, IFT54, IMMT, IMPA2, INS, ITGA6, ITIH3, KCNN3, KCTD13, KYAT1, LHFPL6, LRRTM1, MAG, MAOA, MAOB, MAP2, MAP6, MARF1, MBP, MC4R, MDGA1, MECP2, MED12, MEGF10, MEST, MICB, MLC1, MOBP, MOSMO, MTHFR, MYO16, NCS1, NDUFS4, NDUFV2, NLRP12, NMBR, NOS1, NOS1AP, NOTCH4, NPAS3, NPY, NR4A2, NRG1, NRG3, NRGN, NRXN1, NTF3, NTNG1, NTRK2, NTS, NXPH1, PAFAH1B1, PAX6, PCNT, PDE4B, PDLIM5, PICK1, PIP4K2A, PLA2G4A, PLA2G6, PLXNA2, PLXNA3, PPP1R13B, PPP1R1B, PPP3CC, PRKN, PRL, PRODH, PSAT1, PTGIS, PVALB, QKI, RBM12, RELN, RGS4, RSRC1, RTN4, RTN4R, RYR2, S100B, SELENBP1, SELENOP, SEMA3A, SETD1A, SHANK3, SLC17A6, SLC17A7, SLC18A1, SLC18A2, SLC1A1, SLC1A2, SLC1A3, SLC6A1, SLC6A2, SLC6A3, SLC6A4, SLC6A9, SMARCA2, SNAP25, SOX10, SP4, SPTBN4, SRR, ST8SIA2, STN1, SULT4A1, SYN2, SYN3, SYNE1, TAAR6, TACR3, TDO2, TEDC1, TEX47, TH, TMEM273, TNF, TPH1, TPH2, TSNAX, TSPO, UFD1, UHMK1, ULK4, VIPR2, VRK2, YWHAH, ZDHHC8, ZNF804A

Column: 40169_2019_243_MOESM1_ESM.xlsx-Schizophrenia-Ensembl_Id
Caption: Reset Password, Main, Menu, Genomics, Clinical Genomics, Genes, and Genes and Disease interfaces. Example **1**  Additional file 1. Additional data reported in Figs. 3, 4, 5, 6
Genes (253): ABCA13, ADGRA3, ADORA2A, AFDN, AKT1, ALKAL2, AMACR, APOD, APOL1, APOL2, APOL4, ARHGAP45, ARVCF, ASTN2, ATP2A2, ATP5F1D, BACE1, BDNF, BRD1, C4A, C4B, CACNA1C, CACNG2, CACNG5, CALB1, CALB2, CALY, CCDC141, CCK, CCKAR, CDC42SE2, CFAP299, CHI3L1, CHL1, CHRM1, CHRNA4, CHRNA7, CHRNB2, CIAO3, CIT, CLINT1, CNIH1, CNIH2, CNP, CNR1, CNTNAP2, COMT, COP1, COPS9, CPLX2, CPNE1, CSMD1, CSMD2, CYFIP1, CYP1A2, CYP2D6, DAO, DAOA, DBH, DGCR6, DISC1, DLG1, DLG3, DLG4, DNMT1, DNMT3B, DPYSL2, DRD1, DRD2, DRD3, DRD4, DRD5, DTNBP1, EHMT1, EIF3H, ERBB4, ERVW-1, ESS2, FAN1, FEZ1, FOLH1, FZD3, GABBR1, GABRB1, GAD1, GAD2, GAP43, GNAL, GNB3, GPR153, GPR78, GRIA1, GRIA2, GRIA3, GRIA4, GRIK1, GRIK2, GRIK3, GRIK4, GRIK5, GRIN1, GRIN2A, GRIN2B, GRIN2C, GRIN3B, GRM1, GRM2, GRM3, GRM4, GRM5, GRM8, GSK3B, GUCY1B1, HINT1, HRH2, HRH3, HTR1A, HTR1B, HTR1D, HTR2A, HTR2C, HTR3A, HTR6, HTR7, IFT54, IMMT, IMPA2, INS, ITGA6, ITIH3, KCNN3, KCTD13, LHFPL6, LRRTM1, MAG, MAOA, MAOB, MAP2, MAP6, MARF1, MBP, MC4R, MDGA1, MECP2, MED12, MEGF10, MEST, MICB, MLC1, MOBP, MOSMO, MTHFR, MYO16, NCS1, NDUFS4, NDUFV2, NLRP12, NMBR, NOS1, NOS1AP, NOTCH4, NPAS3, NPY, NR4A2, NRG1, NRG3, NRGN, NRXN1, NTF3, NTNG1, NTRK2, NTS, NXPH1, PAFAH1B1, PAX6, PCNT, PDE4B, PDLIM5, PICK1, PINX1, PIP4K2A, PLA2G4A, PLA2G6, PLXNA2, PLXNA3, PPP1R13B, PPP1R1B, PPP3CC, PRKN, PRL, PRODH, PSAT1, PTGIS, PVALB, QKI, RBM12, RELN, RGS4, RSRC1, RTN4, RTN4R, RYR2, S100B, SCO2, SELENBP1, SELENOP, SEMA3A, SETD1A, SHANK3, SLC17A6, SLC17A7, SLC18A1, SLC18A2, SLC1A1, SLC1A2, SLC1A3, SLC6A1, SLC6A2, SLC6A3, SLC6A4, SLC6A9, SMARCA2, SNAP25, SOX10, SP4, SPTBN4, SRR, ST8SIA2, STN1, SULT4A1, SYN2, SYN3, SYNE1, TAAR6, TACR3, TDO2, TEDC1, TEX47, TH, TMEM273, TNF, TPH1, TPH2, TSNAX, TSPO, UFD1, UHMK1, ULK4, VIPR2, VRK2, YWHAH, ZDHHC8, ZNF804A

Column: 40169_2019_243_MOESM1_ESM.xlsx-Autism-Gene
Caption: Reset Password, Main, Menu, Genomics, Clinical Genomics, Genes, and Genes and Disease interfaces. Example **1**  Additional file 1. Additional data reported in Figs. 3, 4, 5, 6
Genes (163): ADNP, ADSL, AFDN, AMPD1, ANK3, ARHGAP24, ARX, ASMT, ATG4C, AUTS2, AVPR1A, BCKDK, BDNF, CACNA1C, CACNA1D, CADPS2, CARS2, CDH8, CDH9, CDKL5, CEP41, CHD8, CHRNA7, CNTN4, CNTNAP2, COMT, COP1, CPLANE1, CREBBP, CSMD1, CSN1S1, CTNND2, CYFIP1, DISC1, DLG4, DLGAP2, DLX1, DOCK4, DRD2, DRD3, DRD4, EFR3A, EHMT1, EIF4E, EN2, FAM120C, FAN1, FMR1, FOXP1, FOXP2, FRMPD4, GABRA4, GABRA5, GABRB3, GABRG1, GABRG3, GAD1, GLO1, GRIK2, GRIN2A, GRIN2B, GRM5, GRPR, GSPT2, HEPACAM, HOXA1, HOXB1, HTR1A, HTR2A, HTR7, IL12A, IL1RAPL1, IMMP2L, ITGB3, KCND2, KCTD13, KIRREL3, KLLN, LARGE1, LEP, MACROD2, MAGEL2, MAOA, MARK1, MBD4, MBD5, MBP, MCF2L, MECP2, MET, MOSMO, MRM3, MTOR, MYORG, MYT1L, NBEA, NDN, NLGN1, NLGN2, NLGN3, NLGN4X, NLGN4Y, NRCAM, NRXN1, NRXN2, NRXN3, NTF3, NTF4, OXT, OXTR, PDP1, POGZ, PON1, PPIP5K2, PRR12, PTCHD1, PTEN, RAB11FIP5, RAB39B, RBFOX1, RELN, RPL10, SCN2A, SCT, SDC2, SELENOH, SEMA5A, SETD2, SETD5, SEZ6L2, SHANK1, SHANK2, SHANK3, SLC25A12, SLC27A3, SLC35A3, SLC6A3, SLC6A4, SLC6A8, SLC9A9, SNRPN, SOD1, ST7, SYN1, SYN2, SYNGAP1, TBL1XR1, TBR1, TBXT, TCF20, TDO2, TH, TM4SF20, TMLHE, TOP2B, TPH2, TSC1, TSC2, TSPOAP1, UBE3A, UPF3B, WNT2, ZNF778

Column: 40169_2019_243_MOESM1_ESM.xlsx-Autism-Ensembl_Id
Caption: Reset Password, Main, Menu, Genomics, Clinical Genomics, Genes, and Genes and Disease interfaces. Example **1**  Additional file 1. Additional data reported in Figs. 3, 4, 5, 6
Genes (168): ADNP, ADSL, AFDN, AMPD1, ANK3, ARHGAP24, ARX, ASMT, ATG4C, AUTS2, AVPR1A, BCKDK, BDNF, CACNA1C, CACNA1D, CADPS2, CARS2, CDH8, CDH9, CDKL5, CEP41, CHD8, CHRNA7, CNTN4, CNTNAP2, COMT, COP1, CPLANE1, CREBBP, CSMD1, CSN1S1, CTNND2, CYFIP1, DIPK2A, DIPK2B, DISC1, DLG4, DLGAP2, DLX1, DOCK4, DRD2, DRD3, DRD4, EFR3A, EHMT1, EIF4E, EN2, FAM120C, FAN1, FMR1, FOXP1, FOXP2, FRMPD4, GABRA4, GABRA5, GABRB3, GABRG1, GABRG3, GAD1, GLO1, GRIK2, GRIN2A, GRIN2B, GRM5, GRPR, GSPT2, HEPACAM, HOXA1, HOXB1, HTR1A, HTR2A, HTR7, IL12A, IL1RAPL1, IMMP2L, ITGB3, KCND2, KCTD13, KIRREL3, KLLN, LARGE1, LEP, LOC112694756, MACROD2, MAGEL2, MAIP1, MAOA, MARK1, MBD4, MBD5, MBP, MCF2L, MECP2, MET, MOSMO, MRM3, MTOR, MYORG, MYT1L, NBEA, NDN, NLGN1, NLGN2, NLGN3, NLGN4X, NLGN4Y, NRCAM, NRXN1, NRXN2, NRXN3, NTF3, NTF4, OXT, OXTR, PDP1, PINX1, POGZ, PON1, PPIP5K2, PRR12, PTCHD1, PTEN, RAB11FIP5, RAB39B, RBFOX1, RELN, RPL10, SCN2A, SCT, SDC2, SELENOH, SEMA5A, SETD2, SETD5, SEZ6L2, SHANK1, SHANK2, SHANK3, SLC25A12, SLC27A3, SLC35A3, SLC6A3, SLC6A4, SLC6A8, SLC9A9, SNRPN, SOD1, ST7, SYN2, SYNGAP1, TBL1XR1, TBR1, TBXT, TCF20, TDO2, TFAP2D, TH, TM4SF20, TMLHE, TOP2B, TPH2, TSC1, TSC2, TSPOAP1, UBE3A, UPF3B, WNT2, ZNF778

Column: 40169_2019_243_MOESM1_ESM.xlsx-Heart-Gene
Caption: Reset Password, Main, Menu, Genomics, Clinical Genomics, Genes, and Genes and Disease interfaces. Example **1**  Additional file 1. Additional data reported in Figs. 3, 4, 5, 6
Genes (295): ABCA1, ABL1, ACE, ACTC1, ACVRL1, ADAM17, ADIPOQ, ADM, ADO, ADRA2B, ADRB1, ADRB2, AFG2A, AGT, AGTR1, AGTR2, AKAP10, ALB, AMPD1, ANKRD1, APOA1, APOA2, APOA5, APOB, APOC3, APOE, AQP2, ARSD, ATP2A2, AVP, B3GAT3, B4GALT7, BBS2, BCL2, BCL6, BCOR, BMP10, BMPR2, C3, CA2, CA5B, CA8, CALR, CAMP, CASQ2, CCL26, CD36, CDH2, CDK13, CDSN, CETP, CFC1, CHD7, CHRM1, CHST3, CITED2, CLMP, CLNK, COG2, CORIN, COX16, CP, CREB3L2, CRELD1, CRP, CSMD1, CST3, CTF1, CX3CR1, CYP11B2, DDX41, DESI2, DMD, DSCAM, DSP, ECE1, ECI1, EDEM1, EDN1, EDNRA, EDNRB, EHMT1, ELN, ENO2, EPO, ERF, ERRFI1, EXD2, F2, F3, F7, FABP3, FBN1, FHOD3, FKBP1B, FLCN, FOXC1, FOXC2, FOXL1, FOXP1, GATA4, GATA5, GATA6, GDF1, GDF15, GET1, GFM1, GFPT1, GJA1, GJA5, GLI3, GOLPH3, GRK2, HAND1, HAND2, HBA1, HCN4, HLA-A, HLA-DQA1, HLA-DRA, HLA-DRB1, HMGA2, HMGCR, HP, HRC, HSPA1A, HSPB7, HTR2A, HTR2B, HTR7, IFNAR2, IL10, IL1B, IL4, IL4I1, IL6, INS, ISL1, IWS1, JAG1, JAZF1, KALRN, KCNA5, KCNA7, KCND3, KCNE2, KCNH2, KCNJ2, KCNQ1, KIT, KNG1, KYAT1, LCAT, LDB3, LDLR, LEP, LGALS3, LIPC, LMNA, LPA, LPL, MAPK1, MASP2, MBL2, MDM2, MEF2A, MEF2C, MESP1, MKKS, MME, MMP1, MMP2, MMP3, MMP9, MTCL3, MTHFR, MTTP, MUC16, MYBPC3, MYH6, MYH7, MYOM2, NKX2-5, NKX2-6, NODAL, NOS3, NOTCH1, NPPA, NPPB, NPPC, NPR1, NR2F2, NR3C2, NUP188, PCDHA9, PCLAF, PCSK9, PDE5A, PDGFRA, PDGFRB, PDZK1IP1, PHF1, PIGL, PIK3C2A, PITX2, PIWIL2, PKP2, PLAT, PLEKHD1, PLG, PLN, PLXND1, PON1, PON2, PON3, POR, PPARA, PPP1R1B, PRKAG2, PRKD1, PTCH1, PTEN, PTGIR, PTH1R, PTPN11, PTPRC, PVR, RBM10, RCAN1, REN, RERE, RETN, RO60, RPL5, RYR2, SAP30L, SCN1B, SCN5A, SDHB, SERPINC1, SERPINE1, SERPINF2, SHOX2, SHROOM1, SIK1, SLC35B2, SLC6A4, SLC8A1, SMAD6, SMC1A, SMG9, SMUG1, SOD3, SOS1, SPIN3, SPIN4, SRF, STAT3, STK11, TAB2, TBX1, TBX20, TBX21, TBX5, TET1, TGFB1, TGFB3, TKT, TLL1, TNF, TNFRSF25, TNNI3, TNNI3K, TNNT2, TOR1A, TRIM21, TRPM4, TSC1, TSC2, TSPAN33, TTF2, TTN, TTR, UPK2, UTS2, VCAM1, VCL, VKORC1, VWF, WDFY2, WDPCP, WT1, XDH, ZFPM2, ZIC3

Column: 40169_2019_243_MOESM1_ESM.xlsx-Heart-Ensembl_Id
Caption: Reset Password, Main, Menu, Genomics, Clinical Genomics, Genes, and Genes and Disease interfaces. Example **1**  Additional file 1. Additional data reported in Figs. 3, 4, 5, 6
Genes (296): ABCA1, ABL1, ACE, ACTC1, ACVRL1, ADAM17, ADIPOQ, ADM, ADO, ADRA2B, ADRB1, ADRB2, AFG2A, AGT, AGTR1, AGTR2, AKAP10, ALB, AMPD1, ANKRD1, APOA1, APOA2, APOA5, APOB, APOC3, APOE, AQP2, ARSD, ATP2A2, AVP, B3GAT3, B4GALT7, BBS2, BCL2, BCL6, BCOR, BMP10, BMPR2, C3, CA2, CA5B, CA8, CALR, CAMP, CASQ2, CCL26, CD36, CDH2, CDK13, CDSN, CETP, CFC1, CHD7, CHRM1, CHST3, CITED2, CLMP, CLNK, COG2, CORIN, COX16, CP, CREB3L2, CRELD1, CRP, CSMD1, CST3, CTF1, CX3CR1, CYP11B2, DDX41, DESI2, DMD, DSCAM, DSP, ECE1, ECI1, EDEM1, EDN1, EDNRA, EDNRB, EHMT1, ELN, ENO2, EPO, ERF, ERRFI1, EXD2, F2, F3, F7, FABP3, FBN1, FHOD3, FKBP1B, FLCN, FOXC1, FOXC2, FOXL1, FOXP1, GATA4, GATA5, GATA6, GDF1, GDF15, GET1, GFM1, GFPT1, GJA1, GJA5, GLI3, GOLPH3, HAND1, HAND2, HBA1, HCN4, HLA-A, HLA-DQA1, HLA-DRA, HLA-DRB1, HMGA2, HMGCR, HP, HRC, HSPA1A, HSPB7, HTR2A, HTR2B, HTR7, IFNAR2, IL10, IL1B, IL4, IL4I1, IL6, INS, ISL1, IWS1, JAG1, JAZF1, KALRN, KCNA5, KCNA7, KCND3, KCNE2, KCNH2, KCNJ2, KCNQ1, KIT, KNG1, KYAT1, LCAT, LDB3, LDLR, LEP, LGALS3, LIPC, LMNA, LPA, LPL, MAPK1, MASP2, MBL2, MDM2, MEF2A, MEF2C, MESP1, MKKS, MME, MMP1, MMP2, MMP3, MMP9, MTCL3, MTHFR, MTTP, MUC16, MYBPC3, MYH6, MYH7, MYOM2, NKX2-5, NKX2-6, NODAL, NOS3, NOTCH1, NPPA, NPPB, NPPC, NPR1, NR2F2, NR3C2, NUP188, PCDHA9, PCLAF, PCSK9, PDE5A, PDGFRA, PDGFRB, PDZK1IP1, PHF1, PIGL, PIK3C2A, PITX2, PIWIL2, PKP2, PLAT, PLEKHD1, PLG, PLN, PLXND1, PON1, PON2, PON3, POR, PPARA, PPP1R1B, PRKAG2, PRKD1, PTCH1, PTEN, PTGIR, PTH1R, PTPN11, PTPRC, PVR, RBM10, RCAN1, REN, RERE, RETN, RO60, RPL5, RYR2, SAP30L, SCN1B, SCN5A, SDHB, SERPINC1, SERPINE1, SERPINF2, SHOX2, SHROOM1, SIK1, SLC35B2, SLC6A4, SLC8A1, SMAD6, SMC1A, SMG9, SMUG1, SOD3, SOS1, SPIN3, SPIN4, SRF, STAT3, STK11, STRIT1, TAB2, TAFAZZIN, TBX1, TBX20, TBX21, TBX5, TET1, TGFB1, TGFB3, TKT, TLL1, TNF, TNFRSF25, TNNI3, TNNI3K, TNNT2, TOR1A, TRIM21, TRPM4, TSC1, TSC2, TSPAN33, TTF2, TTN, TTR, UPK2, UTS2, VCAM1, VCL, VKORC1, VWF, WDFY2, WDPCP, WT1, XDH, ZFPM2, ZIC3

Column: 40169_2019_243_MOESM1_ESM.xlsx-Polydactyly-Gene
Caption: Reset Password, Main, Menu, Genomics, Clinical Genomics, Genes, and Genes and Disease interfaces. Example **1**  Additional file 1. Additional data reported in Figs. 3, 4, 5, 6
Genes (91): ABCG5, AIF1, AKT3, ANKH, BBS1, BBS10, BBS12, BBS2, BBS4, BHLHA9, BMP4, CASP3, CC2D2A, CCND2, CEBPB, CEP120, CPLANE1, CYP2U1, DDHD1, DYNC2H1, DYNC2I1, DYNC2I2, DYNC2LI1, DYNLT2B, ESR1, ETFA, EVC, EVC2, EVX2, FBLN1, FOSB, FUZ, GADD45B, GLI3, HOXA13, HOXD10, HOXD11, HOXD13, HSPA5, IFT122, IFT140, IFT172, IFT43, IFT52, IFT54, IFT80, IFT81, INTU, IQCE, KIAA0586, KIAA0753, KIF7, KRTCAP3, LBR, LMBR1, MAP3K20, MIPOL1, MKKS, MKS1, NEK1, NLRP3, NPPB, NPPC, NPR2, NPR3, OFD1, PDE6D, PI4KA, PIK3R2, PITX1, PTDSS1, RASSF8, RBBP8, SHH, SMOX, SPTAN1, TCTN1, TCTN2, TCTN3, TIMM9, TMEM216, TMEM256, TNFRSF1A, TNFRSF1B, TP53, TSLIG3C, TTC21B, TTC8, WDR19, WDR35, ZNF141

Column: 40169_2019_243_MOESM1_ESM.xlsx-Polydactyly-Ensembl_Id
Caption: Reset Password, Main, Menu, Genomics, Clinical Genomics, Genes, and Genes and Disease interfaces. Example **1**  Additional file 1. Additional data reported in Figs. 3, 4, 5, 6
Genes (89): ABCG5, AIF1, AKT3, ANKH, BBS1, BBS10, BBS12, BBS2, BBS4, BHLHA9, BMP4, CASP3, CC2D2A, CCND2, CEBPB, CEP120, CYP2U1, DDHD1, DYNC2H1, DYNC2I1, DYNC2I2, DYNC2LI1, DYNLT2B, ESR1, ETFA, EVC, EVC2, EVX2, FBLN1, FOSB, FUZ, GADD45B, GLI3, HOXA13, HOXD10, HOXD11, HOXD13, HSPA5, IFT122, IFT140, IFT172, IFT52, IFT54, IFT80, IFT81, INTU, IQCE, KIAA0586, KIAA0753, KIF7, KRTCAP3, LBR, LMBR1, MAP3K20, MIPOL1, MKKS, MKS1, NEK1, NLRP3, NPPB, NPPC, NPR2, NPR3, OFD1, PDE6D, PI4KA, PIK3R2, PITX1, PTDSS1, RASSF8, RBBP8, SHH, SMOX, SPTAN1, TCTN1, TCTN2, TCTN3, TIMM9, TMEM216, TMEM256, TNFRSF1A, TNFRSF1B, TP53, TSLIG3C, TTC21B, TTC8, WDR19, WDR35, ZNF141

Column: 40169_2019_243_MOESM1_ESM.xlsx-Spina_Bifida-Gene
Caption: Reset Password, Main, Menu, Genomics, Clinical Genomics, Genes, and Genes and Disease interfaces. Example **1**  Additional file 1. Additional data reported in Figs. 3, 4, 5, 6
Genes (12): FUZ, HES7, JARID2, LAMA5, MTHFD1, MTHFR, PTCH1, SLC26A2, TBXT, VANGL1, VANGL2, ZIC1

Column: 40169_2019_243_MOESM1_ESM.xlsx-Spina_Bifida-Ensembl_Id
Caption: Reset Password, Main, Menu, Genomics, Clinical Genomics, Genes, and Genes and Disease interfaces. Example **1**  Additional file 1. Additional data reported in Figs. 3, 4, 5, 6
Genes (11): FUZ, HES7, JARID2, LAMA5, MTHFD1, MTHFR, PTCH1, SLC26A2, VANGL1, VANGL2, ZIC1
